Paper: PMC12227699
Gene lists read by software from the paper's tables and supplementary files (Rummagene). Names were converted to human gene symbols, whatever the organism studied; row order is not kept.

Column: 41541_2025_1160_MOESM2_ESM.xlsx-nCounter_data_raw_counts-Probe_Name
Genes (115): ADGRE1 AHR BCL6 CCL22 CCR3 CD163 CD209 CD3D CD3E CD3G CD6 CD68 CD69 CD80 CD86 CD8A CD8B CSF2 CSF3R CTSW CXCR2 DLL1 ENTPD1 FCAR FCGR3A FOXO1 FOXP3 FPR1 GATA3 GZMA GZMB GZMH GZMK HIF1A IFNA1 IFNB1 IFNG IFNGR1 IFNGR2 IFNL1 IKZF2 IKZF4 IL10 IL10RA IL12A IL12B IL12RB1 IL12RB2 IL13 IL17A IL17F IL1R1 IL2 IL21 IL21R IL22 IL23A IL23R IL2RA IL2RB IL2RG IL4 IL4R IL5 IL6 IL6R IL6ST IRF4 IRF8 ITGAM JAG1 JAK1 JAK2 KLRB1 KLRD1 KLRK1 MAF MAML2 MAML3 MAPK12 MTOR NCR1 NKG7 NOS2 NOTCH1 NOTCH2 NT5E PRDM1 PRF1 PTGDR2 RELA RORA RORC RPL13 RPL18 RUNX3 S100A8 S100A9 SH2D1A SMAD2 SMAD3 STAT1 STAT3 STAT4 STAT5A STAT5B STAT6 TBX21 TGFB1 TGFBR1 TGFBR2 TNF TRAT1 TYK2 XCL1

Column: 41541_2025_1160_MOESM2_ESM.xlsx-nCounter_data_normalized_counts-Unnamed_0; 41541_2025_1160_MOESM2_ESM.xlsx-Source_data_Suppl_Figure_S12-Group
Genes (113): ADGRE1 AHR BCL6 CCL22 CCR3 CD163 CD209 CD3D CD3E CD3G CD6 CD68 CD69 CD80 CD86 CD8A CD8B CSF2 CSF3R CTSW CXCR2 DLL1 ENTPD1 FCAR FCGR3A FOXO1 FOXP3 FPR1 GATA3 GZMA GZMB GZMH GZMK HIF1A IFNA1 IFNB1 IFNG IFNGR1 IFNGR2 IFNL1 IKZF2 IKZF4 IL10 IL10RA IL12A IL12B IL12RB1 IL12RB2 IL13 IL17A IL17F IL1R1 IL2 IL21 IL21R IL22 IL23A IL23R IL2RA IL2RB IL2RG IL4 IL4R IL5 IL6 IL6R IL6ST IRF4 IRF8 ITGAM JAG1 JAK1 JAK2 KLRB1 KLRD1 KLRK1 MAF MAML2 MAML3 MAPK12 MTOR NCR1 NKG7 NOS2 NOTCH1 NOTCH2 NT5E PRDM1 PRF1 PTGDR2 RELA RORA RORC RUNX3 S100A8 S100A9 SH2D1A SMAD2 SMAD3 STAT1 STAT3 STAT4 STAT5A STAT5B STAT6 TBX21 TGFB1 TGFBR1 TGFBR2 TNF TRAT1 TYK2 XCL1

Column: 41541_2025_1160_MOESM2_ESM.xlsx-Source_data_Figure_7C-Group
Genes (31): CCL22 CD3D CD3E CD3G CD6 CD69 CD8A CSF2 CTSW FOXP3 FPR1 IL12B IL12RB1 IL13 IL21R IL2RA IL2RB IL4 IL6ST IRF4 KLRB1 KLRK1 NCR1 PRF1 RORC RUNX3 S100A8 S100A9 STAT1 TGFB1 XCL1
